Paper: PMC6040776
Gene lists read by software from the paper's tables and supplementary files (Rummagene). Names were converted to human gene symbols, whatever the organism studied; row order is not kept.

Column: pone.0200445.s015.xlsx-DEmiRNA-DEmRNA_default_node-name; pone.0200445.s015.xlsx-DEmiRNA-DEmRNA_default_node-shared_name; pone.0200445.s014.xlsx-DEmiRNA-DEmRNA-target
Caption: miRNA and breed-DE mRNA pairs were used to construct interaction networks (S5 Fig and **S10 Table**)  The topological property of the networks with the breed-DE miRNAs and breed-DE mRNAs between TC and YK.(XLSX)  Click here for additional data file
Genes (191): GJA5, HYCC1, TPD52, TMOD3, MRPL14, PHYHD1, MMP14, DST, H2BC5, PLEKHA8, ACSM5, PHYKPL, STAT1, ABI3BP, SEMA3D, HAPLN3, CHMP4C, VSNL1, WNT2, CNN1, CACNG1, TMEM33, FAM180A, DCX, SCN2B, SLC44A1, HSPH1, TENT5A, KLF16, MAMDC4, GUSB, CNOT6L, CXCL14, SLC38A10, EP300, POSTN, SLC25A36, SRPX, EIF1AX, GABARAP, MYOC, ANGPTL1, THBS1, AXIN1, GSDME, ADAMTS2, MTSS2, SERTAD4, ANTXR1, BGN, KCNE5, CYP24A1, VAT1L, NAA50, DPYS, ANK1, SEC14L1, ENO3, SLC2A3, ACP4, CREB3L1, CCL23, SLC2A4, SIX4, HIVEP1, RAB9B, GLRX, SEMA3B, BIRC6, KCP, N4BP2, PCK1, AFF2, RETREG1, ATF6, CDHR1, ALDH7A1, C1QTNF3, SPP1, ECRG4, AGBL5, NRN1, FAT1, EIF4EBP1, ALDH1L2, ATP5MC1, GULP1, GPC1, DKK3, CILP2, SEC24A, LMO2, PDZK1IP1, ATP8B2, STRN, COL11A1, AIDA, SCARA5, DDX3X, ZYG11B, PHRF1, REPS2, NR2C2, CNTN1, LAMP2, EPS8, BACH2, THAP2, UCP3, NECTIN3, AHSG, OSTN, NDOR1, COLEC11, FAM135A, TRRAP, NDUFB11, CASP3, NR3C1, DMD, SNRK, RFX7, FAM199X, MVP, HIPK3, HCLS1, RAB14, EPHA7, ANLN, ITGA2, RASSF5, SLC16A3, MAP1LC3A, NRCAM, ATRX, RIPOR3, PTPRN, CAMK1D, HOXA11, DUSP26, COX7C, BMPR2, AQP4, SPPL2A, PLEKHD1, GABRP, HBB, ZIC1, DRAXIN, SYT1, SLAMF1, HCFC1, KCNK6, XIRP1, SKP2, STMN2, SLC6A4, ASPN, ADGRG2, IL6ST, USP2, ODF4, TMEM40, UBALD1, CCDC88A, PDK4, TENM3, LARP4, NLGN4X, DDHD2, EFEMP1, GRIFIN, NPEPL1, ANTKMT, CHRDL1, KRT9, TPPP3, LIFR, PI15, CD79B, HABP2, KIRREL1, MCRIP2, RECK, AGAP3, KY, SETD7, FAM171B, DR1, CLASP2, ASNS

Column: pone.0200445.s014.xlsx-DEmRNA_between_TC_and_YK-Associated_Gene_Name
Caption: [34], we obtained 464 pairs of breed-DE miRNAs with breed-DE mRNAs (S1 Fig and **S9 Table**)  Data for building interaction network of breed-DE miRNAs and breed-DE mRNAs between TC and YK.(XLSX)  Click here for additional data file
Genes (901): ENTPD4, DST, CLEC3A, ZNF503, MTSS2, NFATC1, PTEN, PRICKLE2, MT-ND2, ACACA, CPE, PRELP, NR3C1, SOCS7, LRP3, GULP1, SPATA22, PARVA, KIRREL1, NDOR1, SPP1, CCL21, ACLY, ENTPD5, DUSP26, PTPN21, MRTFA, LOX, CHRDL1, KIF21B, PHEX, E4F1, KAT6A, NUMA1, ANOS1, TENM1, NUDT14, HECW2, PITRM1, CST6, SYT1, GNG12, BAALC, TNMD, ZDBF2, CAMK1D, H1-3, CCNT2, USP28, LPGAT1, VWF, SNORC, EPYC, CHTF18, RRH, PIK3C2A, CALCRL, NPEPL1, SDK1, LAMC1, MAPK8IP3, RSPO2, ALAS2, AGBL5, CDYL2, COX7C, TMX4, NUDCD3, TPPP3, ANKIB1, S100A2, REXO2, ABAT, CHLSN, EPS8L3, KRT4, EIF4B, ADAMTS2, OSTN, FKBP5, IRF2BPL, POSTN, VANGL2, ZFTA, COLEC11, SEMA6D, SGO2, ATP7A, SRGAP2, FAT1, NSD1, DNM1, LRCH3, OBSL1, SMYD1, EFR3B, FANCA, SLC16A3, NIPSNAP3A, PHC3, MXRA5, MMP14, COL6A3, CHRND, PLIN1, SVEP1, SIX2, RCN1, C1QTNF3, HINT2, SCARA5, GALNS, DPYS, FHIP2A, PEG3, DDR2, CD47, WBP2, NUFIP2, NFATC3, TNPO1, NCKAP1, SGCB, DUT, NLGN4X, ELANE, KIF1B, AHSG, CNOT6L, SESN3, FAM199X, GPT, VASH2, FBN2, CLTC, MPDZ, GRIFIN, COPS9, SF1, BMPR2, ADPRHL1, CRISPLD1, AEBP1, SPOCK3, COXFA4, XIAP, COX6A2, UBP1, RHOBTB3, ITIH1, OSBPL11, UQCRQ, CLK1, ERBIN, PLET1, KERA, CHMP4C, SIX4, KLF16, PLXNA1, RPL38, CLASP2, TENM3, ANKRD9, PPP6R2, ZNF521, CDK14, HCN1, CCL23, AANAT, OAT, PTBP3, AIDA, ANK2, PDK4, KY, LTBP2, MSR1, TRIR, WNT2, COL21A1, EIF1AX, DAB2, CLCN5, CYP24A1, ENO3, ANK1, CASP3, ERVW-1, ZNF316, ALDH1L2, DPYSL4, FBRSL1, USP37, SETD1B, THBS1, TGFBR2, PDGFRL, A4GALT, KIAA0232, RASSF5, MMP23B, TNS3, THBS3, NTM, VGLL4, UBALD1, MKI67, ANKFY1, TMEM40, PSMG4, PPP1R16A, FAM135A, NAA50, GPR141, ADAM12, PFAS, FMNL2, ATP5ME, MAPK9, TET2, PLCE1, GLTPD2, HIVEP1, CDK5R1, ADD3, TRARG1, EPS8, RECK, KIT, NDUFAB1, GOT1, GHRL, SFN, ZFP36L2, ATRX, DVL1, ELOB, IFI27L2, REPS2, LRRN1, SNX27, ABHD2, RIPOR3, PLEKHA8, MRPL14, ENPP1, AXIN1, TONSL, ZNF787, DEPTOR, CKMT2, CEBPD, DDX3X, MAP4, SSH1, FAAP100, ZNF423, TMEM33, ATF3, ANKRD44, TUBB3, DGKD, SLC38A10, H2BC12, C4A, FOXO3, SEMA3D, GOLM1, RPL31, ATRNL1, USP33, MESP2, NECTIN3, MT3, CACHD1, ZACN, ZNF282, PPARGC1B, GSE1, RFX7, SMG7, SRPX, STYX, EMC1, HCLS1, DACT3, FAM180A, SEL1L, AKAP13, KPNA3, HSPE1, H2AC21, TASOR2, CRABP1, PSMB7, FOXP2, CSDC2, JCAD, HBZ, POLR2E, MYL7, EML4, POLR1H, DZIP1, A2ML1, BIRC6, ZNF516, AFF2, MYH15, PPP1R15A, ATP8B2, SLIT2, ZYG11B, OR6C76, DICER1, FDPS, CEP68, XPOT, TIMP4, CHCHD10, CRABP2, HSD17B4, FAT3, SELENOI, CLU, GABARAP, SFT2D3, GPR63, MARVELD1, FCHSD2, EFEMP1, CCDC88A, ASNS, COL8A2, PRR18, LYPD6, PCSK9, MIB1, CKAP4, MVP, GRHL1, PLEKHA2, SEC23IP, MYBPC3, ADAMTS6, INCA1, KCNE5, FASN, CACNA2D1, HYCC1, NIN, TWSG1, TUSC1, NR2C2, XIRP1, RNF144A, KCTD12, SLC12A2, KIF1A, FADS6, RIF1, SIM1, OAZ3, SDC1, PCGF5, POGLUT3, KLHL31, SBK2, SP1, PPP1R26, TMTC4, LMAN1, ACSM5, SLC38A2, SKP2, MTCL2, PHLDA1, TMEM176B, RBM20, UQCR10, HES2, WNK3, TNRC18, FABP3, INKA2, SLC44A1, MATN1, OTUD4, HBM, AGL, EXOSC6, COX4I1, MLEC, TNKS, ARCN1, POP5, MAP4K3, GSDME, PROB1, POU5F1, GALNT5, COL9A1, MGMT, NDUFB1, FMOD, PRSS35, R3HDM1, CD79B, DOT1L, PRUNE2, ITGBL1, SRBD1, ODF4, DPY19L1, DLG1, NDUFB5, H2AC18, PRKAR2A, ROBO1, EPHA3, STXBP1, SPHKAP, CTNNA3, EPS8L2, HBB, FAM168A, RIOK3, KIAA0513, HECTD1, MED13, ZNF703, NUP62, C11orf42, KCP, SAP18, MRPL51, NOD1, H1-5, AMOTL1, ZIC1, COL11A1, SH3D19, LMO2, CMKLR2, PPP1CC, EPHA7, VCF1, ASXL3, UQCC3, BLOC1S1, RPUSD1, OTOR, HSPB1, PCYOX1L, SS18, MSTN, TMED10, SPACA1, SAMD5, DNAAF9, NECTIN1, FITM1, PIM3, FKBP10, AKAP12, SCN1A, RETREG1, CHPF, PENK, ANKRD1, RAMP1, VMO1, GNG8, STMN2, CAVIN3, CFAP410, CDA, EMILIN1, ARHGAP20, RPL27, SLC2A3, ADGRL1, TBCD, SEC14L1, VPS13D, AMER1, MED1, EMP2, TRRAP, NID1, SCN2A, BBLN, HOXA11, GLIS2, ARID3C, KLHL15, MYL10, ANTXR1, AQP4, NTN3, ADAMTS14, TENT5A, HIF1A, COPB1, EYA3, RAB9B, MUSK, ASPN, NCOA3, PUM1, PTN, CDH15, HYI, PRRT2, LARP4, IL6ST, IRS1, SLC25A36, FBN1, C1orf198, IGSF10, P4HA1, ARHGAP42, TMOD3, COL5A2, YEATS2, PLD1, DMD, TMEM158, PI15, HHATL, ITGA4, PPP1R3E, GLI4, PRDM6, ADCK5, PITX3, CREBZF, SMIM5, C17orf67, GUSB, PEBP4, MAMDC4, FOXK1, HEG1, NPY, RAB14, STAT1, HSPH1, CDHR1, PCDH1, BAIAP2, AGAP3, RAPH1, RBP2, ATF6, NUBP2, ARMH4, KRT15, CREB3L2, SLPI, ERICH2, FBP2, GNG7, CXCL14, ACP4, VGLL3, SCN2B, TET3, CIART, DKK3, MSLN, RBP4, COL5A1, PHYHD1, PDGFRB, DRAXIN, ART3, SNX13, JAG2, CNN1, NXPH1, SETBP1, PDE5A, SEC24D, PHYKPL, BAHCC1, BGN, PTPRN, PDS5A, ATP5MJ, THAP2, FAM43B, GSTP1, SLC6A4, KCNK6, SLAMF1, GPD1, CECR2, RPS9, DCHS1, ZNRF3, ESYT2, SH3RF1, KRTDAP, MCRIP2, GAK, ANO6, MICALL1, ASXL2, FABP6, KRT77, MXD3, GPR83, N4BP2, MYH9, FNDC1, CACNA1G, HERC2, LMBRD2, PDP1, POLR2A, GPC1, SEMA3G, TLL1, KRT9, NCOA2, NME3, NDUFB2, RXFP1, GADL1, FIZ1, KRT19, GFPT1, KRT13, RELCH, MYBBP1A, LIFR, IGFBP5, PLEKHD1, ZEB1, VSNL1, LARP1, APC, COL11A2, TRIM72, ZNF205, VGLL2, IGF2R, ALDH7A1, MICAL3, GLRX, PHLDA2, PDE4DIP, EIF4EBP1, ZEB2, MYH7B, TCF3, COMP, AFF4, GLYATL2, RERGL, SH3PXD2A, CNTN1, VAT1L, LDB3, IVL, CCDC110, HAUS7, COL14A1, C9orf153, CFL1, NRARP, SUB1, SYNE3, UCP3, P3H3, SBF1, SPINK5, NDUFB11, JAM3, COL9A2, METRNL, CENPF, PLIN5, BACH1, JPT1, LATS1, BMPR1A, GALR1, TNNT1, ZMYM4, ZBTB39, SPO11, ZBTB18, DDX17, PEMT, AK5, C22orf39, USP2, GLP1R, UBE2H, PTPRG, CACNG1, CILP2, SPPL2A, RPS21, ZC3H3, DPT, VASN, RBM33, LGALS1, ATP5MF, AMIGO1, HIPK3, RC3H1, ZCCHC14, COX7A1, ADAM33, AHNAK, PCDHGC5, CHRNA1, SEMA3B, MN1, TACSTD2, COPZ2, NCK2, THBS2, DAB2IP, KAZALD1, CCNYL1, FAM13B, SVBP, KRT5, SLFNL1, CYP2W1, MAP1LC3A, MEX3A, PCK1, MKX, CREB3L1, LHFPL6, RPL36A, LETM1, KBTBD11, NAV1, SNRK, BACH2, SLC25A47, MYL9, TRAF6, GABRP, MYOC, STRN, NRCAM, LAMP2, RETNLB, ADAMTSL3, USF3, ZHX1, TTC3, ACAN, CNFN, CPXM2, EIF1AY, COBL, PDZD2, USP9Y, MAN1A1, DCX, NID2, FRY, SNAI2, TTYH3, HCFC1, PLOD2, TGFB3, MAFK, QKI, BOK, CHERP, BCL7C, SEC24A, SPRED1, EMSY, RPSA, KMT2A, CPAMD8, COL6A2, CLIP4, EP300, KCNH7, MET, DSP, B3GALT6, GPR75, PHRF1, SDK2, PLCL1, HAPLN3, ITGA11, ANKRD11, SNCG, GAS2, COL19A1, VWDE, PPP1R3D, CSRP3, TMTC3, MYL6, GJA5, MRPL22, SLN, EDEM3, FAM171B, KRT10, ADGRG2, TPD52, NDUFS7, CBARP, DHRS7C, TELO2, DR1, P4HA3, NRIP1, PPP1R12B, ANTKMT, SLAIN2, ANGPTL1, LIF, ZBED6, PCDHB10, SETD7, TGM1, IRX3, AQR, HIF3A, OSBPL5, NCKAP5, ZNF445, ABHD17A, FOLR1, ANLN, PEAK1, ZBTB7B, CFB, ATP5MK, TNFAIP6, TRIL, PGBD5, ATP5MC1, NPAS3, SOCS4, ECRG4, ADRB1, CITED2, EPB41L3, API5, DDHD2, PPFIA1, NHSL2, AHDC1, CBL, S100A10, TNS1, TIMM8B, FLRT3, SECISBP2L, MIB2, PCDHGB4, HBE1, PIN1, ABI3BP, TANC2, NGFR, DNAJB1, PYGO1, THEM5, ITGA2, HMSD, SERP1, WDFY3, TNXB, BCAR1, PPM1F, SERTAD4, CHML, CRNN, SELENOO, BANP, ARHGEF10, RAB3GAP2, SLC2A4, COL1A1, TRIM66, LMF2, ATM, CD164, MYBPC2, WDR7
